Source: Rummagene, which extracts columns of genes from supplementary tables. Genes are given as human symbols even where the study used another organism, and not in the table's order.

Genes (19): HLA-DOB, IL21R, ITGAL, ACAP1, LAIR2, NCF1, SELP, TIPE2, PDCD1, FOXP3, CD3D, CCL5, PLA2G2D, TIGIT, CYP27A1, TRAF1, CLEC10A, WIPF1, MMP25
Column: 12920_2023_Article_1543.nxml--Gene
Caption: Table **5**  The significant module genes-targeted small molecule drugs predicted using the CMap databaseNR3C1IGF1R|INSRS1PR1ELANEGRM5AKR1B1|HRH2|SIRT1|GABBR1CNR1|CNR2|GPR55PDE5AESR1|ESR2PSMB1BRD2|BRD3|BRD4|APOA1BRAFAURKB|PIM1CDK1|GSK3A|GSK3B|MAPK1ACELRRK2PTGS2|LTF|PLA2G2E|PTGS1HRH1ACO1|IDH1PTPN1PLA2G2A

Genes (12): ELANE, LRRK2, HRH1, PDE5A, ACE, BRAF, NR3C1, PSMB1, PLA2G2A, S1PR1, PTPN1, GRM5
Column: 12920_2023_Article_1543.nxml--Target_gene

Paper: PMC10199591
